Paper: PMC8518745
Gene lists read by software from the paper's tables and supplementary files (Rummagene). Names were converted to human gene symbols, whatever the organism studied; row order is not kept.

Column: HIS-79-509-s001.docx-0-Antibody
Caption: Table S1. Details of antibody  Click here for additional data file
Genes (5): CD274, MLH1, MSH2, MSH6, PMS2
